Source: Rummagene, which extracts columns of genes from supplementary tables. Genes are given as human symbols even where the study used another organism, and not in the table's order.

Genes (1336): A2M, AARS1, ABCB7, ABCC1, ABCC3, ABCC9, ABCE1, ABCF1, ABHD4, ABI1, ABL1, ABLIM1, ACAA1, ACAA2, ACACA, ACAD9, ACADVL, ACLY, ACOT7, ACOT9, ACP1, ACSL3, ACSL4, ACTB, ACTG1, ACTG2, ACTL6A, ACTN1, ACTN4, ACTR1A, ACTR3, ADAM10, ADAR, ADD1, ADGRG1, ADH5, ADSL, ADSS2, AFG2A, AGL, AGRN, AHCTF1, AHCY, AHCYL1, AHNAK, AHNAK2, AIMP2, AIP, AK1, AK2, AKAP11, AKAP9, AKR1B1, AKR1C3, ALAS1, ALDH18A1, ALDH1A2, ALDH1B1, ALDH3A1, ALDH3A2, ALDH3B1, ALDH7A1, ALDH9A1, ALDOA, ALDOC, ALYREF, AMOTL2, ANKFY1, ANKHD1, ANLN, ANTXR1, ANXA1, ANXA2, ANXA3, ANXA5, ANXA6, AP1B1, AP2B1, AP2M1, AP2S1, AP3B1, APEH, APLP2, APP, ARCN1, ARF4, ARFGAP2, ARHGAP11A, ARHGEF1, ARL2, ARMCX2, ARPC4, ARPC5, ASCC3, ASPH, ASPM, ATAD2, ATAD3A, ATF3, ATF6, ATIC, ATL3, ATP1A1, ATP1B3, ATP2A2, ATP5F1A, ATP5F1B, ATP5F1C, ATP5F1D, ATP5MC1, ATP5ME, ATP5PB, ATP5PO, ATP6AP1, ATP6AP2, ATP6V0A1, ATP6V1A, ATP6V1E1, ATP6V1H, ATXN10, AURKA, AURKAIP1, B4GALT1, BAG6, BASP1, BCAP31, BCLAF1, BHLHE40, BKGD, BLVRA, BMP1, BOP1, BSG, BTF3, BTG1, BUB1B, BUB3, BUD23, BZW1, C19orf53, C1orf198, C9orf78, CACYBP, CAD, CALD1, CALU, CAND1, CAP1, CAPG, CAPN1, CAPRIN1, CAPZA2, CAPZB, CAST, CBR1, CBX3, CBX4, CBX5, CCAR2, CCDC124, CCDC80, CCDC86, CCN1, CCN2, CCNA2, CCNB1, CCNB2, CCND3, CCPG1, CCT2, CCT3, CCT4, CCT5, CCT6A, CCT7, CCT8, CD44, CDC27, CDC42, CDC5L, CDC73, CDH13, CDH2, CDK1, CDK11A, CDK5RAP2, CDK5RAP3, CDKN2A, CDKN2C, CENPF, CEP57, CEP97, CFL1, CFL2, CHAF1B, CHAMP1, CHCHD2, CHD4, CHEK1, CHMP1A, CHMP1B, CHMP4B, CHP1, CHTF8, CKAP2, CKAP2L, CKAP4, CKAP5, CKB, CLASP1, CLIC1, CLIC4, CLINT1, CLNS1A, CLSPN, CLSTN1, CLTA, CLTC, CLU, CNN2, CNN3, CNOT12, COBL, COL12A1, COL14A1, COL1A1, COL3A1, COL4A2, COL5A1, COPA, COPB1, COPB2, COPG1, COPS3, CORO1B, CORO1C, COX14, COX4I1, COX5A, COX5B, COX6C, COXFA4, CPS1, CRABP2, CREB1, CRIP1, CRTAP, CS, CSDE1, CSE1L, CSNK1D, CSNK2B, CSRP1, CSTF1, CSTF2, CTBP1, CTNNA1, CTNNB1, CTPS1, CTSD, CTSL, CTTN, CTTNBP2NL, CUL3, CYFIP1, CYP51A1, DAB2, DAG1, DAP3, DARS1, DCAF1, DCAF13, DCK, DCTN4, DDB1, DDT, DDX17, DDX18, DDX19A, DDX21, DDX23, DDX24, DDX27, DDX39A, DDX3X, DDX41, DDX46, DDX47, DDX5, DDX56, DEK, DHCR7, DHFR, DHRS4, DHX15, DHX30, DHX9, DIAPH1, DIDO1, DKC1, DLAT, DLD, DLST, DNAH1, DNAJA1, DNAJB1, DNAJB4, DNM1L, DNMT1, DNTTIP2, DPF2, DPM1, DPYSL2, DPYSL3, DRG2, DSTN, DTL, DUSP1, DUT, DVL2, DYNC1H1, DYNC1I2, DYNC1LI2, EBNA1BP2, ECD, ECE1, ECH1, ECHDC1, ECHS1, ECT2, EDIL3, EEF1A1, EEF1B2, EEF1D, EEF1G, EEF2, EGR1, EIF2B2, EIF2S1, EIF2S2, EIF3A, EIF3B, EIF3C, EIF3E, EIF3H, EIF3I, EIF3L, EIF4A1, EIF4A3, EIF4B, EIF4G1, EIF4G2, EIF4H, EIF5A, EIF6, ELAC2, ELAVL1, ELOA, ELOB, ELOVL1, ELP1, EMC7, ENO1, ENO3, ENSA, EPB41L1, EPHX1, EPPK1, EPRS1, ERCC3, ERLIN1, ERP44, ESYT1, ETFA, ETS2, EWSR1, EXOC3, EXOSC10, EXOSC2, EZR, FADS2, FAM111B, FAM50A, FARP1, FARSA, FARSB, FASN, FAU, FBLN1, FBN1, FBN2, FDFT1, FDPS, FEN1, FERMT2, FGF2, FH, FIGNL1, FIS1, FKBP10, FKBP8, FKBP9, FLII, FLNA, FLNB, FLOT1, FLOT2, FN1, FSCN1, FSTL1, FUBP1, FUBP3, FUS, FXR1, FYTTD1, G3BP1, G6PD, GADD45GIP1, GALNT2, GALNT7, GANAB, GAPDH, GART, GATAD2B, GCN1, GDI1, GDI2, GEMIN4, GFPT1, GGA2, GGCX, GHITM, GIGYF2, GLO1, GLOD4, GLRX3, GLS, GLUD1, GLUL, GMNN, GNA14, GNAI3, GNAS, GNB3, GNL2, GNL3, GOLGA2, GOLIM4, GOT1, GOT2, GPC1, GPD2, GPI, GPKOW, GPS1, GRB2, GRSF1, GSN, GSPT1, GSR, GSS, GSTM3, GSTP1, GTF2F1, GTF2I, GTF3C1, GTPBP4, H1-2, H2BC11, H2BC12, H3-3A, H3C1, H4C1, HACD2, HACD3, HADH, HADHA, HADHB, HAT1, HCFC1, HDGF, HDLBP, HELLS, HGS, HIBADH, HINT1, HMGCR, HMGCS1, HMOX1, HNRNPA0, HNRNPA1, HNRNPA2B1, HNRNPA3, HNRNPAB, HNRNPC, HNRNPD, HNRNPDL, HNRNPH1, HNRNPH2, HNRNPH3, HNRNPK, HNRNPL, HNRNPLL, HNRNPM, HNRNPR, HNRNPU, HNRNPUL1, HP1BP3, HPRT1, HSDL2, HSP90AA1, HSP90AB1, HSP90B1, HSPA1A, HSPA4, HSPA4L, HSPA5, HSPA8, HSPA9, HSPB1, HSPD1, HSPE1, HSPG2, HSPH1, HUWE1, HYOU1, IARS1, ID3, IDH1, IDH3G, IER2, IGF2BP3, IGFBP7, IGSF10, IK, IL18, ILF2, ILF3, ILK, IMMT, IMPDH2, INCENP, INF2, INTS1, INTS10, INTS11, IPO5, IPO7, IPO9, IQGAP1, ITGA11, ITGA5, ITGAV, ITGB1, ITGB4, JPT1, JUN, JUNB, JUP, KANK2, KARS1, KDM2A, KHDRBS1, KHSRP, KIF11, KIF14, KIF20A, KIF22, KIF23, KIF2A, KIF4A, KIF5B, KIFC1, KIFC3, KLC1, KLF10, KLHL9, KNL1, KPNA2, KPNB1, KRAS, KTN1, L1CAM, LAMB3, LARP1, LARP4, LARS1, LASP1, LDHA, LDHB, LDLR, LETM1, LGALS1, LGALS3BP, LIMCH1, LIN7C, LIX1L, LMNA, LMNB1, LMO7, LPL, LPP, LRPPRC, LRRC47, LSM4, LSS, LUZP1, LY6K, MACROH2A1, MAGED2, MAP1B, MAP2K6, MAP4, MAP7, MAPK1, MAT2A, MAT2B, MATR3, MBOAT7, MCL1, MCM2, MCM3, MCM4, MCM5, MCM6, MCM7, MDH1, MDH2, ME1, MED17, MELK, MET, METTL13, MFAP1, MGA, MGST2, MGST3, MICOS13, MISP, MKI67, MKRN2, MLF2, MLH1, MMADHC, MN1, MORF4L1, MORF4L2, MPST, MRE11, MRPL1, MRPL17, MRPL2, MRPL21, MRPS15, MRPS2, MRPS27, MRPS34, MRRF, MRTFA, MSH2, MSH6, MSLN, MSN, MTA1, MTA2, MTAP, MTCH1, MTCH2, MTHFD1, MTHFD1L, MTHFD2, MTMR12, MTMR2, MTPN, MTR, MTREX, MUC16, MYBBP1A, MYG1, MYH7, MYH9, MYL12A, MYL6, MYL9, MYO10, MYO1C, MYO1E, MYOF, MZT2B, NAA15, NACA, NAP1L1, NAP1L4, NAPA, NASP, NAV1, NAV2, NBR1, NCAPD2, NCDN, NCKAP1, NCOA3, NCOA4, NCOR1, NCOR2, NDC1, NDC80, NDUFA1, NDUFA10, NDUFA13, NDUFB11, NDUFB4, NDUFC2-KCTD14, NDUFS1, NDUFV1, NEK7, NFE2L2, NFIB, NFYC, NHERF1, NIBAN2, NIPBL, NME1, NME7, NMT1, NNT, NOC2L, NOC4L, NOL11, NOL6, NOL7, NOLC1, NOMO2, NONO, NOP16, NOP2, NOP58, NOTCH2, NPEPPS, NPM1, NPNT, NPR3, NQO1, NR2F2, NR3C1, NR4A2, NR4A3, NSA2, NSDHL, NSF, NSUN2, NUCKS1, NUCLEOLIN, NUDC, NUDT1, NUDT12, NUDT21, NUFIP2, NUMA1, NUP107, NUP133, NUP155, NUP160, NUP214, NUP85, NUP93, NUP98, NUSAP1, NXF1, OAT, ODC1, OGT, OLFML2A, OPA1, OS9, OSBP, OSBPL8, OSBPL9, OXCT1, P4HB, PA2G4, PABPC1, PABPC4, PABPN1, PAFAH1B3, PAICS, PAIP2, PAK2, PALLD, PALM2AKAP2, PAPSS1, PARK7, PARP1, PARP4, PAWR, PBK, PBRM1, PC, PCBP1, PCCB, PCNA, PCNP, PCSK9, PDAP1, PDCD11, PDCD4, PDCD6IP, PDCL, PDE3A, PDHA1, PDHB, PDIA3, PDIA4, PDIA6, PDLIM1, PDLIM5, PDLIM7, PDS5A, PEBP1, PEG10, PFAS, PFKM, PFKP, PFN1, PGAM1, PGD, PGK1, PGM1, PGM3, PHB2, PHGDH, PHPT1, PICALM, PIGK, PKM, PLA2G4A, PLD3, PLEC, PLK1, PLK2, PLOD1, PLS3, PMPCA, PMPCB, PNP, PNRC1, PODXL, POLA1, POLD1, POLDIP2, POLDIP3, POLR1E, POLR2A, POLR2B, POLR2K, POLR2L, POLR3C, PPAT, PPFIA1, PPIA, PPIB, PPIE, PPIF, PPIL3, PPIL4, PPL, PPME1, PPP1CA, PPP1CB, PPP1R13L, PPP1R3C, PPP2CA, PPP2R1A, PPP5C, PPT1, PRDX1, PRDX6, PRELID1, PREP, PRIM2, PRKAA2, PRKAR1A, PRKDC, PRMT1, PRMT5, PRPF3, PRPF6, PRPF8, PRPS2, PRPSAP1, PRRC1, PRRC2B, PRRC2C, PSAT1, PSIP1, PSMA1, PSMA2, PSMA4, PSMA6, PSMA7, PSMB1, PSMB3, PSMB4, PSMB5, PSMB6, PSMB7, PSMC1, PSMC2, PSMC3, PSMC4, PSMC5, PSMD1, PSMD11, PSMD14, PSMD2, PSMD3, PSMD4, PSME1, PTBP1, PTGR1, PTPRF, PTTG1, PUF60, PUM3, PUS1, PXDN, PXN, PYCR1, PYGL, QKI, RAB10, RAB11A, RAB14, RAB1A, RAB2A, RAB5C, RAB7A, RAC1, RACGAP1, RACK1, RAD18, RAD21, RAD23B, RAD50, RAI14, RALA, RAN, RANBP1, RANBP2, RANGAP1, RAP1B, RARS1, RAVER1, RBM12, RBM22, RBM34, RBM39, RBM4B, RBM5, RBM8A, RBMX, RCC1, RCC2, RDX, RECQL, REEP5, RELA, RETSAT, RFC3, RHOA, RIF1, RIOK3, RLIM, RNASEH2A, RNF181, RNF40, ROBO1, RPA1, RPA3, RPL10, RPL10A, RPL11, RPL12, RPL13, RPL13A, RPL14, RPL15, RPL17, RPL18, RPL18A, RPL19, RPL22, RPL23, RPL23A, RPL24, RPL26, RPL27, RPL27A, RPL28, RPL29, RPL3, RPL30, RPL31, RPL32, RPL34, RPL35, RPL35A, RPL4, RPL5, RPL6, RPL7, RPL7A, RPL8, RPL9, RPLP2, RPN2, RPS10, RPS11, RPS12, RPS13, RPS14, RPS15A, RPS16, RPS17, RPS18, RPS19, RPS2, RPS21, RPS24, RPS25, RPS26, RPS29, RPS3, RPS3A, RPS4X, RPS5, RPS6, RPS7, RPS8, RPS9, RPSA, RRAGA, RRBP1, RRM1, RRM2, RRP1B, RRP36, RRS1, RSF1, RSL1D1, RTCB, RTF2, RTL8C, RUVBL1, RUVBL2, S100A11, S100A4, S100A6, SACK1H, SAE1, SAFB, SAP18, SAP30, SART1, SART3, SBDS, SBNO1, SCAF11, SCD, SDCBP, SDHA, SEC16A, SEC22B, SEC23A, SEC24C, SEC31A, SEC61B, SEH1L, SEMA3C, SENP3, SEPTIN11, SEPTIN7, SEPTIN9, SERBP1, SERF2, SERPINE1, SERPINE2, SERPINH1, SERPINI1, SF1, SF3B1, SF3B2, SF3B3, SF3B6, SFN, SFPQ, SFXN3, SGK1, SH3BGRL3, SH3BP5, SH3GLB1, SH3PXD2B, SHCBP1, SHMT2, SIK1, SIN3A, SKP1, SLC1A5, SLC25A13, SLC25A24, SLC25A3, SLC25A5, SLC25A6, SLC34A3, SLC38A1, SLC38A2, SLC7A5, SLK, SLU7, SMARCA1, SMARCA4, SMARCA5, SMARCC2, SMC1A, SMC2, SMC4, SMOC1, SMU1, SND1, SNRNP200, SNRPA, SNRPB, SNRPC, SNRPD2, SNRPD3, SNRPF, SNW1, SON, SORBS2, SORD, SPAG9, SPATS2L, SPDL1, SPTAN1, SPTBN1, SQLE, SQSTM1, SREBF2, SRI, SRP14, SRP54, SRRM2, SRRT, SRSF2, SSBP1, SSR4, SSRP1, ST13, STAG2, STAT1, STAT3, STAU1, STEEP1, STIP1, STK26, STK38L, STMN1, STOM, STT3B, SUB1, SUCLG1, SUMO2, SUPT16H, SYNCRIP, SYNM, SYNPO, TAF7, TAF9, TAGLN, TAGLN2, TALDO1, TAPBP, TARDBP, TARS1, TBCB, TBL3, TCEA1, TCERG1, TCF12, TCOF1, TCP1, TELO2, TFG, TFPI, TFRC, TGFBI, TGM2, THBS1, THOC2, THOP1, THRAP3, TIAL1, TIMP1, TJP1, TJP2, TKT, TLN1, TMCO1, TMEM109, TMEM209, TMEM43, TMOD3, TMPO, TMX1, TMX2, TNFAIP1, TNPO1, TNPO3, TNRC6B, TNS3, TNS4, TOMM5, TOP1, TOP2A, TOP2B, TOR1AIP1, TPI1, TPM1, TPM2, TPM3, TPM4, TPR, TPX2, TRAP1, TRIM16, TRIM28, TRIP12, TRNAU1AP, TRUB2, TSC2, TSC22D1, TSLIG3B, TSPYL1, TTC1, TTC33, TUBA1B, TUBA4A, TUBB, TUBB4B, TUBB6, TUBG1, TUFM, TXN, TXNRD1, U2AF2, UBA1, UBA2, UBA6, UBAP2, UBAP2L, UBC, UBE2C, UBE2M, UBE2S, UBE2T, UBE4B, UBXN1, UFD1, UNG, UPF1, UQCR10, UQCRB, UQCRC1, UQCRC2, UROD, USO1, USP1, USP11, USP14, USP22, USP5, USP7, UTP11, UTP18, VAPA, VARS1, VASP, VAT1, VCL, VCP, VDAC1, VDAC2, VIM, VIRMA, VPS26A, VPS35, WARS1, WASF2, WDHD1, WDR1, WDR18, WDR6, WDR76, WEE1, WIPF1, WNK1, WNT5A, XAB2, XPO1, XRCC5, XRCC6, YARS1, YBX1, YKT6, YME1L1, YTHDF2, YTHDF3, YWHAB, YWHAE, YWHAG, YWHAZ, YY2, ZBTB11, ZC3H15, ZC3HAV1, ZFP36L1, ZFP91, ZFR, ZFYVE16, ZMAT2, ZNF106, ZNF367, ZNF622, ZNF638, ZNHIT6, ZYX
Column: mmc5.xlsx-EGF_15min_Peptides_Replicates_1-Gene
Caption: Table S4. EGF 15 min Time Course, Related to Figure 4

Genes (1053): A2M, AARS1, ABCE1, ABCF1, ACACA, ACADVL, ACAT2, ACLY, ACP1, ACSL4, ACTB, ACTL6A, ACTN1, ACTN4, ACTR2, ACTR3, ADD1, ADH5, ADSL, ADSS2, AGRN, AHCY, AHCYL1, AHNAK, AHSA1, AIMP1, AIP, AK2, AK9, AKR1C2, AKR1C3, ALDH18A1, ALDH1B1, ALDH3A1, ALDH3A2, ALDH7A1, ALDH9A1, ALDOA, ALYREF, ANKRD17, ANLN, ANXA1, ANXA2, ANXA3, ANXA5, ANXA6, ANXA7, AP1B1, AP2B1, AP3B1, AP3M2, APEH, APP, ARCN1, ARF4, ARF5, ARFGAP2, ARHGAP11A, ARID1A, ARL2, ARPC3, ARPC4, ARPC5, ASNS, ASPH, ASPM, ASXL1, ATF6, ATIC, ATP1A1, ATP2A2, ATP2B4, ATP5F1A, ATP5F1B, ATP5F1C, ATP5IF1, ATP5ME, ATP5PB, ATP5PD, ATP5PO, ATP6AP1, ATP6AP2, ATP6V1A, ATP6V1C1, ATP6V1D, ATP6V1E1, ATXN10, ATXN2L, B4GALT1, BAG6, BASP1, BAZ1B, BCS1L, BLVRA, BMP1, BRAT1, BSG, BST2, BTF3, BTG1, BUB3, BYSL, BZW1, BZW2, C8orf33, CACYBP, CAD, CALD1, CALM1, CALU, CAND1, CANX, CAP1, CAPG, CAPRIN1, CAPZB, CAST, CAT, CBX3, CBX5, CCDC124, CCDC6, CCDC80, CCDC86, CCN1, CCN2, CCNA2, CCNB1, CCNB2, CCND3, CCPG1, CCT2, CCT3, CCT4, CCT5, CCT6A, CCT7, CCT8, CDC37, CDC42, CDC5L, CDC6, CDC73, CDK2, CDK5RAP3, CDT1, CENPF, CEP85, CFL1, CHCHD2, CHCHD3, CHP1, CHRAC1, CKAP4, CKAP5, CKB, CLSPN, CLSTN1, CLTA, CLTC, CLU, CMPK1, CNN2, CNN3, CNOT1, CNOT2, COASY, COG6, COL12A1, COL1A1, COL25A1, COL3A1, COL4A2, COL5A1, COPA, COPB1, COPB2, COPG1, COPS3, COPZ1, CORO1B, CORO1C, COX4I1, COX5B, COX6C, COXFA4, CPS1, CPT1A, CRABP2, CRYZ, CS, CSDE1, CSE1L, CSNK1A1, CSNK2B, CST3, CSTF2, CTBP1, CTNNA1, CTNNB1, CTPS1, CTSD, CTTNBP2NL, CWC27, CYB5R3, CYFIP1, DAB2, DAG1, DARS1, DCAF13, DCK, DDB1, DDOST, DDX1, DDX17, DDX18, DDX19A, DDX21, DDX23, DDX24, DDX27, DDX39A, DDX3X, DDX42, DDX5, DDX56, DEK, DHFR, DHPS, DHRS4, DHX15, DHX9, DIAPH1, DIS3, DKC1, DLAT, DLD, DNAJA1, DNAJB1, DNAJB4, DNAJC12, DNAJC8, DNM1L, DNMT1, DNTTIP2, DPF2, DPM1, DPYSL2, DRG2, DSG2, DSTN, DUT, DYNC1H1, DYNC1I2, DYNC2I2, ECD, ECH1, ECHDC1, ECHS1, ECT2, EDIL3, EEF1A1, EEF1B2, EEF1D, EEF1G, EEF2, EEIG2, EFR3A, EFTUD2, EGR1, EHD1, EID1, EIF2AK2, EIF2S2, EIF2S3, EIF3A, EIF3C, EIF3D, EIF3F, EIF3I, EIF3L, EIF4A1, EIF4A3, EIF4G1, EIF4G2, EIF4H, EIF5A2, EIF6, ELAC2, ELAVL1, ELP1, EMC1, EMG1, ENO1, EPHA2, EPHX1, EPPK1, EPRS1, ERLIN2, ERP29, ERP44, ESYT1, ETF1, ETFB, ETS2, EWSR1, EXOC3L4, EXOSC10, EXOSC3, EZR, FANCI, FARSA, FARSB, FASN, FBLN1, FDFT1, FDPS, FEN1, FERMT2, FKBP10, FKBP4, FKBP8, FLII, FLNA, FLNB, FN1, FRMPD1, FSCN1, FUBP1, FUBP3, FXR1, G3BP1, G3BP2, G6PD, GABARAPL2, GALNT2, GALNT7, GANAB, GAPDH, GART, GATAD2B, GDI2, GHITM, GIGYF2, GINS3, GLO1, GLOD4, GLRX3, GLUD1, GLUL, GNA14, GNAI3, GNAS, GNE, GNG12, GNL2, GNL3, GOLGA2, GOLGB1, GOT1, GOT2, GPD2, GPI, GPKOW, GRHPR, GSN, GSR, GSS, GSTP1, GTF2H2, GTF2I, GTF3C5, GTPBP4, H1-10, H2AC12, H2BC11, H2BC12, H3C1, H4C1, HACD2, HADH, HADHA, HARS1, HAUS4, HCFC1, HDGF, HDLBP, HELLS, HINT1, HK1, HLA-A, HMGCS1, HMOX1, HNRNPA0, HNRNPA1, HNRNPA2B1, HNRNPAB, HNRNPC, HNRNPD, HNRNPF, HNRNPH2, HNRNPH3, HNRNPK, HNRNPL, HNRNPM, HNRNPR, HNRNPU, HP1BP3, HPRT1, HSD17B10, HSDL2, HSP90AA1, HSP90AB1, HSP90B1, HSPA1A, HSPA4, HSPA5, HSPA8, HSPA9, HSPB1, HSPD1, HSPE1, HSPG2, HSPH1, IARS1, ID3, IDH1, IDH3G, IER2, IGSF10, IK, IKBKG, ILF2, ILF3, IMP3, IMPDH2, INTS1, IPO5, IPO9, IQGAP1, IRF2BPL, ITGA11, ITGAV, ITGB1, ITGB4, ITPR3, JAK1, JUN, JUNB, JUP, KANK2, KARS1, KDM2A, KHDRBS1, KIF11, KIF20A, KIF23, KIF2C, KIF5B, KIFC1, KIFC3, KLF10, KLF2, KLHL9, KNL1, KPNA2, KPNB1, KTN1, LAMA4, LAMC1, LARP1, LARS1, LASP1, LDHA, LDHB, LGALS3BP, LIMCH1, LIN7C, LMNA, LMNB1, LPL, LRP11, LRPPRC, LSM14B, LSS, LUC7L2, MACROH2A1, MAGED2, MAGEF1, MAGT1, MAP1B, MAP4, MAT2A, MAT2B, MATR3, MCL1, MCM2, MCM3, MCM5, MCM6, MCM7, MDC1, MDH1, MDH2, MED17, MED20, METTL3, MFF, MGA, MKI67, MLF2, MMUT, MOB1B, MORF4L1, MORF4L2, MOV10, MRPL2, MRPL49, MRPS15, MRPS2, MRPS34, MSH6, MSLN, MSN, MTA2, MTAP, MTHFD1, MTHFD1L, MTOR, MTPN, MTREX, MUC16, MVP, MYBBP1A, MYC, MYH9, MYL12A, MYL6, MYL9, MYO1C, MYO1E, MYOF, MZT2B, NAA15, NACA, NAP1L1, NAPA, NASP, NAV2, NCAPD2, NCDN, NCOA4, NDC1, NDUFA10, NDUFA13, NDUFB11, NDUFB4, NDUFB7, NDUFS1, NDUFS5, NEDD9, NFIB, NHERF1, NIBAN2, NIF3L1, NIPBL, NME1, NNT, NOC2L, NOL11, NOL7, NOLC1, NOMO2, NONO, NOP2, NOP56, NOP58, NPEPPS, NPM1, NPNT, NR4A1, NR4A2, NSA2, NSUN2, NUCB1, NUCB2, NUCLEOLIN, NUDT21, NUDT9, NUFIP2, NUMA1, NUP107, NUP155, NUP160, NUP188, NUP205, NUP93, NUP98, NUSAP1, OCIAD1, ODC1, OGDH, OGT, OLFML2A, OSBPL8, OSBPL9, OXCT1, P4HB, PA2G4, PABPC1, PABPC4, PABPN1, PAFAH1B3, PAICS, PAK2, PALLD, PAPSS1, PARK7, PARP1, PARP4, PATJ, PATL1, PC, PCBP1, PCBP2, PCNA, PCSK9, PDAP1, PDCD10, PDCD4, PDCD6IP, PDE3A, PDHA1, PDHB, PDIA3, PDIA4, PDIA6, PEG10, PFAS, PFDN1, PFKM, PFKP, PFN1, PGAM1, PGD, PGK1, PGRMC2, PHF6, PHGDH, PICALM, PKM, PLAA, PLCD3, PLD3, PLEC, PLOD1, PLOD2, PLS3, PMPCB, PNP, PNRC1, POLD1, POLDIP2, POLDIP3, POLE3, POLR1E, POLR2A, POLR2E, POLR2L, PPA1, PPIA, PPIB, PPIL4, PPL, PPME1, PPP1CB, PPP1R13L, PPP2CB, PPP2R1A, PPP2R5E, PPT1, PRC1, PRDX1, PRDX5, PRDX6, PRKAA1, PRKAR1A, PRKCSH, PRKDC, PRPF3, PRPF40A, PRPF6, PRPF8, PRPS2, PRPSAP1, PRSS21, PSAP, PSAT1, PSIP1, PSMA1, PSMA3, PSMA4, PSMA7, PSMB1, PSMB3, PSMB4, PSMB6, PSMB7, PSMC1, PSMC2, PSMC3, PSMC4, PSMC5, PSMD1, PSMD14, PSMD2, PSMD3, PSMD4, PSME3, PSPC1, PTBP1, PTP4A2, PTPRS, PUF60, PUM3, PXDN, QKI, QNG1, RAB10, RAB11A, RAB14, RAB1A, RAB5A, RAB7A, RAB8A, RABGAP1, RAC2, RACK1, RAD23A, RAD50, RAI14, RALA, RANBP2, RANBP9, RANGAP1, RARS1, RBBP4, RBFOX2, RBM12, RBM22, RBM28, RBM39, RBMX, RCC1, RCC2, RDH10, RDX, RECQL, REEP5, RELA, RFC1, RIOK3, RO60, ROCK1, RPA1, RPL10, RPL10A, RPL11, RPL12, RPL13, RPL13A, RPL14, RPL15, RPL17, RPL18, RPL18A, RPL19, RPL22, RPL23, RPL23A, RPL24, RPL26, RPL28, RPL29, RPL3, RPL32, RPL34, RPL35, RPL4, RPL5, RPL6, RPL7, RPL7A, RPL8, RPL9, RPLP0, RPLP2, RPN2, RPS10, RPS11, RPS12, RPS13, RPS14, RPS15A, RPS16, RPS17, RPS18, RPS19, RPS2, RPS21, RPS25, RPS27A, RPS28, RPS3, RPS3A, RPS4X, RPS6, RPS6KA2, RPS9, RPSA, RRAGA, RRBP1, RRM2, RSL1D1, RTCB, RTL6, RTN4, RUVBL1, RUVBL2, S100A11, S100A4, SAE1, SAFB, SAP18, SAP30, SAR1A, SART3, SBDS, SCAMP4, SCD, SCPEP1, SDAD1, SDCBP, SDHA, SDHB, SEC16A, SEC22B, SEC23A, SEC24A, SEC24C, SEC31A, SEC61B, SELENOO, SERBP1, SERPINB1, SERPINB5, SERPINB6, SERPINE2, SERPINH1, SERPINI1, SF1, SF3A2, SF3A3, SF3B1, SF3B2, SF3B3, SFPQ, SGK1, SH3BGRL3, SHMT1, SHMT2, SIGMAR1, SKP1, SKP2, SLC1A5, SLC25A13, SLC25A3, SLC25A5, SLC25A6, SLC2A1, SLC34A3, SLC38A5, SLC3A2, SMARCA1, SMARCA5, SMARCC2, SMC1A, SMC2, SMC3, SMC4, SMU1, SNAP29, SNCG, SND1, SNRNP200, SNRPA, SNRPB, SNRPD2, SNRPD3, SORD, SP100, SPAG9, SPATS2L, SPTAN1, SPTBN1, SPTLC1, SQSTM1, SREBF2, SRI, SRP14, SRP54, SRP72, SRP9, SRRM2, SRSF1, SSR3, SSRP1, ST13, STAU1, STIP1, STK26, STMN1, STOM, STOML2, STT3A, STX5, SUB1, SUCLA2, SUCLG1, SUMO2, SUN1, SUPT16H, SUPT6H, SYNCRIP, SYNM, TAF9B, TAGLN, TAGLN2, TALDO1, TAPBP, TARDBP, TARS1, TBCA, TBL3, TCAF1, TCEA1, TCOF1, TCP1, TFG, TFPI, TFRC, TGFBI, THBS1, THOC2, THOP1, THRAP3, TIAL1, TIPARP, TJP2, TK1, TKT, TLN1, TMBIM6, TMCO1, TMEM109, TMEM245, TMEM9, TMOD3, TMPO, TMSB4X, TMX2, TNPO1, TNRC18, TNS4, TOB1, TOMM70, TOP1, TOP2A, TP53BP1, TPGS1, TPI1, TPM1, TPM2, TPM3, TPM4, TPR, TPX2, TRAP1, TRIM28, TRMT1, TSC2, TTK, TUBA1B, TUBA4A, TUBB, TUBB4B, TUBG1, TUFM, TWF1, TXN, TXNL4A, TXNRD1, U2AF2, UBA1, UBAP2L, UBQLN1, UFD1, UGDH, UNC45A, UQCRC1, UQCRC2, USO1, USP1, USP14, USP5, VAMP8, VAPA, VARS1, VASP, VCL, VCP, VDAC1, VDAC2, VIM, VPS35, VPS52, VPS53, WARS1, WDR1, WDR6, WDR76, WEE1, XPO1, XRCC5, XRCC6, YARS1, YBX1, YIF1A, YKT6, YTHDF3, YWHAB, YWHAE, YWHAG, YWHAH, YWHAQ, YWHAZ, YY2, ZC3H14, ZC3H15, ZC3HAV1, ZFR, ZNF622, ZWINT
Column: mmc5.xlsx-EGF_15min_Peptides_Replicates_2-Gene
Caption: Table S4. EGF 15 min Time Course, Related to Figure 4

Genes (1229): AARS1, ABCE1, ABCF1, ABCF2, ABL1, ACACA, ACAD9, ACADM, ACADVL, ACAT2, ACKR3, ACLY, ACO1, ACOT13, ACOT9, ACSL3, ACSL4, ACTA1, ACTB, ACTG1, ACTL6A, ACTN1, ACTN4, ACTR1A, ACTR2, ACTR3, ADAM10, ADGRG1, ADNP, ADSL, ADSS2, AGFG2, AGPS, AHCY, AHNAK, AHNAK2, AHSA1, AIFM1, AIP, AK1, AK2, AK9, AKR1B1, AKR1C2, AKR1C3, ALAS1, ALDH1B1, ALDH3A1, ALDH3A2, ALDH7A1, ALDH9A1, ALDOA, ALDOC, ALYREF, AMOTL2, ANLN, ANTXR1, ANXA1, ANXA11, ANXA2, ANXA3, ANXA4, ANXA5, ANXA6, ANXA7, ANXA8, AP1S1, AP2A2, AP2B1, AP2S1, APEH, APP, AQR, ARCN1, ARF4, ARFGAP2, ARHGDIA, ARMCX2, ARPC4, ARPC5, ARPC5L, ASPH, ATAD3C, ATF1, ATF3, ATF6, ATG101, ATIC, ATP1A1, ATP1A3, ATP2A2, ATP2C1, ATP5F1A, ATP5F1B, ATP5F1C, ATP5IF1, ATP5MC1, ATP5ME, ATP5PD, ATP5PO, ATP6AP2, ATP6V0D1, ATP6V1A, ATP6V1B2, ATP6V1E1, ATP6V1H, ATRX, ATXN10, ATXN2L, AURKB, BAG2, BAG6, BAIAP2L1, BASP1, BAZ1B, BCAP31, BCLAF1, BHLHE40, BID, BKGD, BMP1, BRD3, BRIX1, BSG, BTF3, BUB3, BZW1, C1orf198, C8orf33, C9orf78, CACYBP, CAD, CALD1, CALM1, CAP1, CAPG, CAPNS1, CAPRIN1, CAPZA2, CAST, CAVIN1, CBR3, CBX3, CBX4, CBX5, CCDC124, CCDC137, CCDC50, CCDC86, CCN1, CCN2, CCNB1, CCNB2, CCND3, CCT2, CCT3, CCT4, CCT5, CCT6A, CCT7, CCT8, CD44, CDC42, CDC5L, CDC6, CDCA4, CDH13, CDH2, CDK1, CDK4, CDK5RAP2, CDK9, CDKN2A, CENPF, CEP170, CEP57, CFL1, CFL2, CHCHD3, CHD4, CHERP, CHMP1A, CHMP1B, CHMP2A, CHMP2B, CHMP3, CHMP4A, CHMP4B, CHP1, CHTF8, CKAP2, CKAP4, CKB, CLASP1, CLSPN, CLTA, CLTC, CLU, CMPK1, CNN2, CNN3, CNOT12, CNP, COBL, COL12A1, COL1A1, COL3A1, COL4A2, COL4A4, COL5A1, COPA, COPB1, COPB2, COPG1, CORO1B, CORO1C, COX14, COX4I1, COX5B, COX6C, COXFA4, CPS1, CPSF7, CRABP2, CS, CSDE1, CSE1L, CSNK1A1, CSNK1D, CSNK1E, CSNK2B, CSTF2, CSTF2T, CTNNA1, CTNNB1, CTSD, CTSL, CTTN, CTTNBP2NL, CUL2, CUL4B, CWC15, CYB5R3, CYBRD1, CYC1, CYFIP1, DAB2, DCTN1, DCTN4, DDB1, DDX1, DDX17, DDX18, DDX19A, DDX21, DDX24, DDX27, DDX39A, DDX3X, DDX42, DDX47, DDX5, DDX54, DDX56, DEK, DGKD, DHFR, DHX15, DHX30, DHX38, DHX40, DHX9, DIDO1, DIS3, DKC1, DLD, DLST, DNAH1, DNAJA1, DNAJB1, DNAJC11, DNAJC8, DNM2, DNMT1, DNTTIP1, DNTTIP2, DPM3, DPYSL2, DPYSL3, DRG1, DSG2, DSTN, DTL, DUSP1, DUT, DVL2, DYNC1I2, DYNC1LI2, EBNA1BP2, ECH1, ECHS1, ECT2, EDIL3, EEF1A1, EEF1B2, EEF1D, EEF1G, EEF2, EFHD2, EGR1, EHBP1L1, EHD2, EID1, EID2, EIF2A, EIF2AK1, EIF2S2, EIF2S3, EIF3A, EIF3B, EIF3C, EIF3D, EIF3E, EIF3F, EIF3G, EIF3H, EIF3I, EIF3L, EIF4A1, EIF4A3, EIF4B, EIF4G1, EIF4G2, EIF4H, EIF5A2, EIF6, ELAC2, ELOVL1, EMC1, EMC10, EMC4, EMC7, EMD, ENO1, EPHA2, EPPK1, EPRS1, ERGIC1, ERH, ERP29, ETF1, ETFA, ETFB, ETS2, EWSR1, EXOC4, EXOSC10, EXOSC6, EZR, FAM111B, FAM120A, FAM50A, FAR1, FARSA, FARSB, FASN, FAU, FBLN1, FBN1, FDFT1, FDPS, FEN1, FERMT2, FH, FIS1, FKBP4, FKBP8, FKBP9, FLII, FLNA, FLNB, FN1, FNDC3B, FOSL2, FSCN1, FSTL1, FUBP1, FUBP3, FUS, FXR1, FYTTD1, G3BP1, G6PD, GALNT2, GANAB, GAPDH, GART, GATA6, GATAD2A, GATAD2B, GBP1, GCN1, GDI1, GDI2, GGA2, GHITM, GIGYF2, GLS, GLUD1, GLUL, GMPS, GNA14, GNAI2, GNAS, GNB3, GNL2, GNL3, GNL3L, GOLGA2, GOLPH3, GOT2, GPATCH4, GPC1, GPD2, GPI, GPS1, GRB2, GRHPR, GRSF1, GSN, GSS, GSTK1, GSTO1, GSTP1, GTF2F1, GTF2I, GTF3C1, GTPBP1, GTPBP4, GTSE1, H1-2, H2AC12, H2BC17, H2BC18, H3-3A, H3C1, H4C1, HACD2, HACD3, HADHA, HADHB, HARS1, HCFC1, HDGF, HDLBP, HELLS, HERPUD1, HINT1, HK1, HLA-A, HLA-B, HMGB1, HMGB2, HMGCR, HMGCS1, HNRNPA0, HNRNPA1, HNRNPA2B1, HNRNPA3, HNRNPAB, HNRNPC, HNRNPD, HNRNPDL, HNRNPF, HNRNPH1, HNRNPH2, HNRNPH3, HNRNPK, HNRNPL, HNRNPLL, HNRNPM, HNRNPR, HNRNPU, HNRNPUL2, HP1BP3, HSD17B10, HSD17B4, HSDL2, HSP90AA1, HSP90AB1, HSP90B1, HSPA1A, HSPA4, HSPA4L, HSPA5, HSPA8, HSPA9, HSPB1, HSPD1, HSPE1, HSPG2, HSPH1, ID3, IDH1, IDH3G, IER2, IFITM1, IGF2BP1, IGFBP7, IK, ILF3, ILK, IMMT, IMPDH1, IMPDH2, INCENP, INTS1, INTS11, IPO7, IPO9, IQGAP1, IQGAP3, ISOC1, ITGA11, ITGA3, ITGAV, ITGB1, ITGB4, JUN, JUNB, JUP, KANK2, KDM1A, KHDRBS1, KHSRP, KIF11, KIF20A, KIF20B, KIF22, KIF23, KIF2C, KIF4A, KIF5B, KIFC1, KIFC3, KLC2, KLF10, KLF2, KLF5, KLHL13, KLHL21, KNL1, KNOP1, KPNA2, KPNB1, KTN1, L1CAM, LAMB2, LAMB3, LANCL1, LARP1, LARP4, LARS1, LASP1, LDHA, LDHB, LDLR, LEO1, LETM1, LGALS3BP, LIMCH1, LMNA, LMNB1, LMNB2, LMO7, LPCAT1, LPL, LRP11, LRPPRC, LUC7L2, LUZP1, MACROH2A1, MAEA, MAGED2, MAGT1, MAP1B, MAP2K6, MAP4, MAP7, MAP7D2, MAT2A, MATR3, MCL1, MCM2, MCM3, MCM4, MCM5, MCM6, MCM7, MDH1, MDH2, MED17, MFAP1, MGA, MGST2, MIDN, MIF, MISP, MKI67, MLF2, MLH1, MOB1B, MORF4L2, MRE11, MRPL16, MRPL22, MRPL36, MRPL37, MRPL49, MRPL58, MRPS17, MRPS21, MRPS25, MRPS27, MSH2, MSH6, MSLN, MSN, MTA2, MTAP, MTHFD1, MTHFD1L, MTPN, MTR, MTREX, MUC16, MYBBP1A, MYH9, MYL12A, MYL6, MYO15A, MYO1C, MYO1E, MYOF, MZT2B, NACA, NAP1L1, NAPA, NASP, NAV2, NBR1, NCAPD2, NCKIPSD, NCOA3, NCOA4, NCOR1, NCOR2, NDFIP2, NDUFA13, NDUFA7, NDUFAF3, NDUFB11, NDUFB3, NDUFB4, NDUFB7, NDUFS1, NDUFS2, NFIB, NFX1, NHERF1, NHP2, NIPBL, NLN, NME1, NNT, NOC2L, NOL11, NOL7, NOLC1, NOMO3, NONO, NOP16, NOP2, NOP56, NOP58, NOSIP, NOTCH2, NPM1, NQO1, NR3C1, NR4A1, NR4A2, NR4A3, NRDC, NSA2, NSF, NSRP1, NSUN2, NUCB1, NUCKS1, NUCLEOLIN, NUDC, NUFIP2, NUMA1, NUP107, NUP153, NUP155, NUP160, NUP85, NUP98, NUSAP1, ODC1, OGT, OLFML2A, OPA1, OSBP, OSER1, OTULIN, OXCT1, P4HB, PA2G4, PABPC1, PABPC4, PABPN1, PAICS, PAK2, PALLD, PALM2AKAP2, PALMD, PAPSS1, PARK7, PARP1, PBK, PC, PCBP1, PCBP2, PCCB, PCMT1, PCNA, PCNP, PCSK9, PCYT2, PDAP1, PDCD10, PDCD4, PDCD6IP, PDE3A, PDHA1, PDHB, PDIA3, PDIA4, PDIA6, PDK4, PDLIM5, PEBP1, PEG10, PFDN6, PFKM, PFN1, PFN2, PGAM1, PGAM5, PGD, PGK1, PGM1, PGM3, PGRMC2, PHB2, PHF14, PHGDH, PHIP, PICALM, PIP4K2C, PJA2, PKM, PLAA, PLEC, PLK2, PLOD1, PLRG1, PLS3, PNKD, PNN, PNP, PNRC1, PODXL, POLD1, POLD2, POLD3, POLDIP2, POLDIP3, POLE3, POLR1A, POLR1E, POLR2A, POLR2B, POLR2K, POLR2L, POMP, POTEJ, PPAT, PPIA, PPIB, PPL, PPME1, PPP1CB, PPP1CC, PPP1R13L, PPP1R15B, PPP2R1A, PPP3CA, PPP4C, PPP5C, PPT1, PRC1, PRDX1, PRKAA1, PRKAR1A, PRKAR1B, PRKCSH, PRKDC, PRMT5, PRPF19, PRPF3, PRPF31, PRPF40A, PRPF6, PRPF8, PRPS2, PRRC2B, PRRC2C, PSIP1, PSMA1, PSMA3, PSMA5, PSMA6, PSMA7, PSMB1, PSMB3, PSMB4, PSMB6, PSMC1, PSMC2, PSMC3, PSMC4, PSMD12, PSMD13, PSMD14, PSMD2, PSMD3, PSMD4, PSME1, PTBP1, PTGR1, PTOV1, PTPN1, PUF60, PXDN, PXN, PYCR2, QTRT2, RAB10, RAB11A, RAB14, RAB1A, RAB5A, RAB5C, RAB7A, RACGAP1, RACK1, RAD23B, RAI14, RANBP1, RANBP2, RANGAP1, RAP1B, RBBP4, RBIS, RBM12, RBM22, RBM39, RBM4, RBM4B, RBM8A, RBMS1, RBMS2, RBMX, RBMXL1, RCC1, RCC2, RDH11, RDX, RECQL, REEP5, RFC1, RFC2, RHEB, RHOC, RLIM, RO60, ROCK2, RPA1, RPA3, RPL10, RPL10A, RPL11, RPL12, RPL13, RPL13A, RPL14, RPL15, RPL17, RPL18, RPL18A, RPL19, RPL22, RPL23, RPL23A, RPL24, RPL26, RPL27, RPL27A, RPL28, RPL29, RPL3, RPL30, RPL31, RPL34, RPL35, RPL35A, RPL4, RPL5, RPL6, RPL7, RPL7A, RPL8, RPL9, RPN2, RPRD2, RPS10, RPS11, RPS13, RPS14, RPS15A, RPS16, RPS18, RPS19, RPS2, RPS21, RPS25, RPS26, RPS27A, RPS28, RPS3, RPS3A, RPS4X, RPS5, RPS6, RPS6KA1, RPS7, RPS8, RPSA, RRAGA, RRAGB, RRBP1, RRM1, RRM2, RRP1, RRP1B, RRP36, RTF2, RUVBL1, RUVBL2, S100A4, SAFB, SAP30, SARNP, SARS2, SBDS, SCAMP3, SCAMP4, SCD, SCO1, SCRN1, SDCBP, SDHA, SEC16A, SEC22B, SEC23A, SEC24C, SEC31A, SEC61B, SELENOS, SEMA3C, SERBP1, SERF2, SERINC1, SERPINB5, SERPINE1, SERPINH1, SETD7, SETX, SF1, SF3A1, SF3B1, SF3B2, SF3B3, SF3B6, SFPQ, SFT2D2, SGK1, SGTA, SH3BP5, SHMT2, SKP1, SLC1A5, SLC25A3, SLC25A5, SLC25A6, SLC2A1, SLC34A3, SLC35B2, SLC38A2, SLC38A5, SLC7A5, SLK, SMARCA1, SMARCA2, SMARCA4, SMARCA5, SMARCC1, SMC1A, SMC2, SMC4, SMNDC1, SMOC1, SMU1, SNAP29, SNCG, SND1, SNRNP200, SNRPA, SNRPB, SNRPC, SNRPD2, SNRPD3, SNRPF, SNU13, SNW1, SNX2, SON, SOX9, SPAG7, SPATS2L, SPTAN1, SPTBN1, SQSTM1, SREBF2, SRI, SRP14, SRP68, SRP72, SRPRB, SRRM2, SRSF9, SSR3, SSRP1, ST13, STAT3, STAU1, STIL, STMN1, STOM, STOML2, STRAP, STX5, SUB1, SUMO2, SYAP1, SYNCRIP, SYT12, TAF7, TAF9, TAGLN, TAGLN2, TALDO1, TARDBP, TARS1, TBCA, TBCB, TCEA1, TCF12, TCOF1, TCP1, TES, TEX264, TFG, TFRC, TGFBI, TGM2, THBS1, THOP1, THRAP3, TIMM23, TIMP2, TIPRL, TJP1, TJP2, TK1, TKT, TLN1, TMED9, TMEM109, TMEM132A, TMEM9, TMOD3, TMPO, TMSB4X, TMX1, TNPO1, TNS4, TOB1, TOE1, TOMM5, TOP2A, TPI1, TPM1, TPM2, TPM3, TPM4, TPR, TPX2, TRAP1, TRIM24, TRIM28, TRIR, TRMT112, TRUB2, TSC22D1, TTC1, TTN, TUBA1C, TUBA4A, TUBB, TUBB4B, TUBB6, TUFM, TUFT1, TXLNA, TXLNG, TXN, TXNRD1, TYMS, UAP1L1, UBA1, UBAP2, UBAP2L, UBE2N, UBE2R2, UBE2T, UBE2V1, UBQLN2, UBXN1, UBXN4, UFD1, UGDH, UGGT1, UNG, UPF1, UQCRB, UQCRC1, UQCRC2, URB1, USP1, USP14, USP5, USP9X, UTP11, UTP14A, UTP18, UTP6, VAPA, VAPB, VARS1, VASP, VAT1, VCL, VCP, VDAC1, VDAC2, VGLL4, VIM, VIRMA, WASHC2C, WDHD1, WDR1, WDR18, WDR33, WDR43, WDR76, WEE1, WNK1, WNT5B, XRCC5, XRCC6, YARS1, YBX1, YIF1A, YKT6, YME1L1, YTHDF3, YWHAB, YWHAE, YWHAG, YWHAH, YWHAQ, YWHAZ, ZC3H14, ZC3H15, ZC3HAV1, ZFAND5, ZFP91, ZFR, ZFYVE16, ZNF217, ZNF622, ZNF638, ZWINT, ZYX
Column: mmc5.xlsx-EGF_15min_Peptides_Replicates_3-Gene
Caption: Table S4. EGF 15 min Time Course, Related to Figure 4

Paper: PMC6249402 (part 3 of 5)
